Paper: PMC6361747
Gene lists read by software from the paper's tables and supplementary files (Rummagene). Names were converted to human gene symbols, whatever the organism studied; row order is not kept.

Column: fimmu-10-00070.nxml--Gene
Caption: gene of interest (GOI) copy numbers. Primer sequences for all genes are shown in **Table 1**  Forward and reverse primer sequences for genes measured by qPCRB2MRPL32CASP1IL1BNLRP3PYCARDSOD2TXNRD1
Genes (8): B2M CASP1 IL1B NLRP3 PYCARD RPL32 SOD2 TXNRD1
